Paper: PMC11243372
Gene lists read by software from the paper's tables and supplementary files (Rummagene). Names were converted to human gene symbols, whatever the organism studied; row order is not kept.

Column: nutrients-16-02145.nxml-Table_1-Gene
Genes (6): CUBN, CYP24A1, CYP27B1, HPRT1, LRP2, VDR
